Gene lists read by software from the paper's tables and supplementary files (Rummagene). Names were converted to human gene symbols, whatever the organism studied; row order is not kept.

Genes (5): ITGB1, ITGA2, KLF4, ITGB3, ITGA5
Column: MCO2-6-e70137-s001.pdf-2-Target

Paper: PMC11892016
